Paper: PMC5835776
Gene lists read by software from the paper's tables and supplementary files (Rummagene). Names were converted to human gene symbols, whatever the organism studied; row order is not kept.

Column: cr201817a.nxml--Gene
Caption: impaired cellular Ca2+ signaling plays a role in the etiology of various spinocerebellar ataxias36,37 (**Table 2**)  Role of Ca2+ in the etiology of SCASCA1SCA2SCA3SCA5SCA6SCA14SCA15SCA28
Genes (10): AFG3L2, CLPP, HTRA2, IMMP2L, LONP1, PARL, PMPCB, SPG7, XPNPEP3, YME1L1

Column: cr201817a.nxml--Type_of_SCA
Caption: impaired cellular Ca2+ signaling plays a role in the etiology of various spinocerebellar ataxias36,37 (**Table 2**)  Role of Ca2+ in the etiology of SCASCA1SCA2SCA3SCA5SCA6SCA14SCA15SCA28
Genes (7): AFG3L2, ATXN1, ATXN3, CACNA1A, ITPR1, PRKCG, SPTBN2
